Paper: PMC7730812
Source: Rummagene, which extracts columns of genes from supplementary tables. Genes are given as human symbols even where the study used another organism, and not in the table's order.

Column: ijerph-17-09100.nxml--Biomarkers
Caption: PCR. The amplification profiles, primer sequences, and lengths of PCR products are presented in **Table 1**  Primer sequences, amplification profile and estimated length of the PCR product for each biomarker [14,15]IL-6IL-1ßTNF-αMMP-1MMP-2MMP-8MMP-9TIMP-1TIMP-2GAPDH
Genes (6): GAPDH IL6 MMP2 MMP8 MMP9 TIMP1
